Gene lists read by software from the paper's tables and supplementary files (Rummagene). Names were converted to human gene symbols, whatever the organism studied; row order is not kept.

Genes (8): ATP6V1E1, S1PR5, CYP46A1, CPLX1, SPATS2, NME9, STAG1, PRICKLE2
Column: fphar-13-1078464.nxml--Gene_annotation
Caption: revealed a total of 21 DMRs significantly associated with antipsychotic response (Šidák-corrected p-value <.05; **Table 2**)  Differentially methylated regions associated with antipsychotic responsePTPRN2EHMT1AC129507.2AC129507.3RPH3ALC7orf50PLEKHG4BDIP2CGRIN1DLGAP2F11-AS1AC079779.3CLPTM1LPCGF3CFAP46P2RX5-TAX1BP3P2RX5AC092143.1TUBB3ATP9BAC092723.4

Paper: PMC9815458
